Source: Rummagene, which extracts columns of genes from supplementary tables. Genes are given as human symbols even where the study used another organism, and not in the table's order.

Genes (178): ABCC3, ACTN1, ACTN4, ADAMTS6, ADRA1B, AK5, AMIGO2, AMN1, AMOTL2, ANAPC1, ANXA2, ARHGAP29, ARHGAP31, BABAM2, BBS10, BCAN, BCL2L1, BDH1, BHLHE40, CALM2, CAV2, CBX7, CCN4, CDC42EP3, CDC6, CDK6, CHIC2, CILK1, CLIP4, CMSS1, COL22A1, COPS8, CORO2B, CRACDL, CREB3L1, CRYBB1, CSF2, CYP24A1, CYTH3, DAP, DCAF5, DCBLD1, DDAH1, DDIT4, DKK3, DST, EDN2, EIF6, EPHA2, ERC1, ERGIC1, ERRFI1, ETV4, EVA1A, EXT1, EYA2, FHL2, FLNB, FMN1, FOXP1, GALNT2, GLI2, GLS, GPC1, GTF2F2, H3C1, HHAT, HPS4, HS1BP3, HSF2BP, HTR1D, HYI, IER5, INTS1, IRF2BP2, IRF2BPL, ITGB1, ITGB3, KCNMA1, KIRREL1, KRT80, LFNG, LIPC, LMNB2, LTBP2, MACF1, MAF, MAP3K7CL, ME3, MGLL, MICAL2, MN1, MRPS23, MSRB3, MUS81, MYC, MYEOV, MYH9, MYO18B, MYOF, NFATC2, NIPSNAP1, NLN, NNMT, NRP1, NTM, PALLD, PARN, PDLIM1, PGRMC2, PHLDB2, PLPP4, PMEPA1, PPP1R18, PPP1R9B, PRKCA, PRKCH, PRNP, PTK2, PTPN2, RAD51B, RB1CC1, RPL22L1, RPS14, RTKN2, RTL10, RUNX2, RUSC2, S100A6, SCARB1, SEMA7A, SERTAD2, SH3BP4, SHB, SLC2A1, SLC2A12, SLC39A11, SLC4A1AP, SMAD3, SMG9, SMNDC1, SMOC1, SMOX, SMURF2, SPARC, SPSB1, SPTB, SRRM1, SSPN, ST3GAL1, TENM2, TGFB2, TGFBI, TGM2, TIAM2, TMCC2, TMPRSS5, TNRC6A, TNS4, TOM1, TPM1, TRAM2, TRIM56, TSC22D2, TSPAN5, TTC7A, UACA, UBC, UBE2V2, UTP25, VMP1, YPEL2, ZFP36L1, ZFP36L2, ZMIZ1, ZMYND8, ZNF281, ZNF608
Column: 41413_2018_9_MOESM1_ESM.xlsx-SE_gene_list-Gene_Symbol
Caption: that super enhancer inhibitors effectively inhibit the proliferation, migration and invasion of osteosarcoma. Mechanistically, THZ**1**  Supplementary Table 1

Genes (61): ADRA1B, AK5, AMIGO2, ANAPC1, ARHGAP29, BCL2L1, CALM2, CDC6, CDK6, CMSS1, CORO2B, CREB3L1, CYP24A1, DCBLD1, DST, EDN2, EIF6, EVA1A, EXT1, FHL2, FLNB, GLI2, GTF2F2, HPS4, HS1BP3, HYI, KRT80, MACF1, MICAL2, MN1, MRPS23, MYEOV, NIPSNAP1, NNMT, PALLD, PDLIM1, PGRMC2, PHLDB2, PMEPA1, PTPN2, RPS14, RTKN2, RUSC2, SERTAD2, SH3BP4, SLC2A1, SLC4A1AP, SMG9, SMURF2, SPSB1, TENM2, TGFB2, TIAM2, TPM1, TRAM2, TRIM56, TSPAN5, UACA, UBE2V2, ZMIZ1, ZMYND8
Column: 41413_2018_9_MOESM1_ESM.xlsx-down-regualted_SE_genes-Gene_Symbol
Caption: that super enhancer inhibitors effectively inhibit the proliferation, migration and invasion of osteosarcoma. Mechanistically, THZ**1**  Supplementary Table 1

Paper: PMC5884797
